Paper: PMC11770222
Source: Rummagene, which extracts columns of genes from supplementary tables. Genes are given as human symbols even where the study used another organism, and not in the table's order.

Column: main.nxml-Table_1-Gene
Genes (9): DTL MCM6 PCNA CCNB1 TOP2A MCM5 SLBP RRM2 AURKA
